Paper: PMC5595962
Source: Rummagene, which extracts columns of genes from supplementary tables. Genes are given as human symbols even where the study used another organism, and not in the table's order.

Column: 41598_2017_Article_11331.nxml--HUGO
Caption: or fold change and commercially available gene signatures in PAM50, MammaPrint® and OncotypeDX® (Tables 2–**4**)  Comparison of commercially available gene signatures in PAM50, MammaPrint® and OncotypeDX®Breast cancer with highly suspicious calcifications compared to those with low-to-intermediate suspicious calcificationsERBB2GRB7CD68CCDC6TMEM45BWISP1MMP9MMP11FLT1MS4A7GPR160SMIM5KRT14FGFR4FOXA1
Genes (20): ABCA12 ABCA8 ABCC11 BRINP3 C7 CEACAM6 CLCA2 COL10A1 COL11A1 ERBB2 FNDC1 GLYATL2 HGD IL33 LRRC15 MMP13 MUCL1 POF1B SPINK8 TFAP2B

Column: 41598_2017_Article_11331.nxml--Gene_symbol
Genes (15): CCDC6 CCN4 CD68 ERBB2 FGFR4 FLT1 FOXA1 GPR160 GRB7 KRT14 MMP11 MMP9 MS4A7 SMIM5 TMEM45B
